Paper: PMC2907114
Source: Rummagene, which extracts columns of genes from supplementary tables. Genes are given as human symbols even where the study used another organism, and not in the table's order.

Column: v1.xml-Table_4-Unnamed_0
Genes (24): AJUBA, ANLN, BCAT1, CCN1, CLIP4, COL4A1, CRIM1, EGFR, FHL1, GLRB, IL1R1, LOXL2, MIPEP, MYH9, MYLK, NMT2, NUAK1, PALLD, PDGFC, PEA15, POLR1D, THBS1, TNFRSF12A, TRPC1
